Paper: PMC12325273
Source: Rummagene, which extracts columns of genes from supplementary tables. Genes are given as human symbols even where the study used another organism, and not in the table's order.

Column: fphar-16-1532878.nxml-TABLE_1-Starting_factor
Genes (16): FBXW2, MDM2, TBL1X, TRIM21, ASB1, TRAF4, AHR, TRIM32, SKP2, FBXO45, TRIM36, COP1, UBE2N, TRAF6, FBXO11, SPOP

Column: fphar-16-1532878.nxml-TABLE_1-Ubiquitination_substrate
Genes (15): ERG, ATF2, EGFR, CHCHD3, TP53, EZH2, AGPS, PAWR, TPD52, KDM5B, STIM1, HK2, STAT3, FOXA1, AR

Column: fphar-16-1532878.nxml-TABLE_2-Starting_factor
Genes (6): RNF26, STUB1, TRIM65, UBE2S, MDM2, FBXW7

Column: fphar-16-1532878.nxml-TABLE_2-Ubiquitination_substrate
Genes (5): ANXA2, LPP, SCD, TRIM21, ZMYND8

Column: fphar-16-1532878.nxml-TABLE_4-urologic_diseases
Genes (7): USP13, USP9X, OTUB1, USP22, CYLD, USP21, USP10
